Paper: PMC5742029
Source: Rummagene, which extracts columns of genes from supplementary tables. Genes are given as human symbols even where the study used another organism, and not in the table's order.

Column: v1.xml-Table_4-Gene
Genes (10): ANKK1, OPRM1, COMT, NRXN3, HTR1B, HTR2A, XKR6, VDR, HTR1A, BDNF
